Paper: PMC6563950
Source: Rummagene, which extracts columns of genes from supplementary tables. Genes are given as human symbols even where the study used another organism, and not in the table's order.

Column: pgen.1008107.s014.docx-0-Gene_name
Caption: cells treated with siRNA Universal Negative Control #1. Transcriptomic data analysis identified 14 upregulated (**S10 Table**)  Upregulated genes after SLIT2 silencing in HTR8/SVneo cells.SLIT2 silenced in HTR8/SVneo commercial cell line by siRNA. Transcriptome of these cells compared with transcriptome of cells treated with negative siRNA. Differentially expressed genes ranked based on FDR-adjusted p value and fold change (FC). Threshold of fold change was > 2.0, and threshold of FDR-adjusted p value was <0.05.(DOCX)  Click here for additional data file
Genes (13): EIF4EBP2, TMEM64, HES7, VSTM1, CLDN12, CHST11, KRTAP2-3, DNAH3, DCDC2, SETD7, IL15RA, KLHL2, ITGB2

Column: pgen.1008107.s008.docx-0-Genea
Caption: analyzed very preterm and moderate-to-late preterm SPTB infants separately against term-born controls (S3 and **S4**)  Suggestive association signals in GWAS of moderate-to-late preterm birth.(DOCX)  Click here for additional data file
Genes (14): MYT1L, SLC28A3, KIAA1217, HDAC9, KALRN, SHISAL1, NMNAT2, SDK1, NPAS3, KAZN, CDKL3, ADAMTS14, TBCD, VGLL4

Column: pgen.1008107.s016.docx-0-Gene_name
Caption: ≤0.01 and an FC of ≥2.0. By the same criteria, there were 216 upregulated (**S12 Table**)  Upregulated genes after ROBO1 silencing in HTR8/SVneo cells.ROBO1 silenced in HTR8/SVneo cell line by siRNA. Transcriptome of these cells compared with transcriptome of cells treated with negative siRNA. Differentially expressed genes ranked based on FDR-adjusted p value and fold change. Threshold of fold change was > 2.0, and threshold of FDR-adjusted p value was <0.05.(DOCX)  Click here for additional data file
Genes (151): AGTR1, ANKRD1, SPX, DDIT3, DIO3, PSG7, PMAIP1, PSG2, SAT1, ODC1, ZNF699, UQCC6, KCNU1, IL24, SLC3A1, STXBP6, TYRP1, NABP1, RITA1, COL8A1, IL12A, TRPC6, CAPSL, CFP, HES7, H4C13, TFRC, XIRP1, KRT34, PPP1R15A, NLRP10, PPME1, PIK3R6, CD177, MYL12B, SRRM5, PSG1, SMPD3, FST, HBE1, EBF2, CPA3, GBX2, ANXA2, EMCN, USP36, PSG6, CARNMT1, SLC28A3, MYPN, CARD18, SAMD3, SLIT2, BTG4, KRTAP4-9, FLRT2, OGFRL1, CGA, CPLX1, SLC1A3, GOLT1A, DDI2, SOX3, REN, KCNH1, PSG9, NEDD9, NGF, SNAPC1, KRTAP4-7, CASS4, FOLR3, DNAJB13, ADM, CPA2, TRMT61A, IFRD1, VGLL3, CLDN12, GSG1, NR4A2, KBTBD8, CITED2, PSG4, LEAP2, ZNF582, SGIP1, ADRB2, SPP1, SCG5, SLC7A11, ARHGEF28, KITLG, KCNK2, PLEKHG7, VGF, H1-4, RGS7, SH2D5, KCND3, PTPRR, SGK1, SLC6A15, MMP3, HRK, YRDC, KRTAP2-3, CD163L1, KRTAP1-5, AOC3, SP140, EDN1, ANKRD30B, BMP6, KRTAP4-12, ATP8A1, DCDC2, RELN, ADTRP, IL13RA2, MMP1, SCN3B, ARHGAP18, MYCT1, BEST3, PHF21B, PADI1, EPHB1, IL7R, VSTM1, AOC2, SPANXN4, TFPI2, CRHBP, PRR9, SIK1, RND3, CELF6, FMN1, SEMA3E, ADAMTS1, MITF, H4C8, MAPK13, ADAMTS5, MYEOV, TEX15, DAW1, MPP4, SH3BGRL2, EDN2

Column: pgen.1008107.s015.docx-0-Gene_name
Caption: Negative Control #1. Transcriptomic data analysis identified 14 upregulated (S10 Table) and 12 downregulated (**S11 Table**)  Downregulated genes after SLIT2 silencing in HTR8/SVneo cells.SLIT2 silenced in HTR8/SVneo commercial cell line by siRNA. Transcriptome of these cells compared with transcriptome of cells treated with negative siRNA. Differentially expressed genes ranked based on FDR-adjusted p value and fold change. Threshold of fold change was > 2.0, and threshold of FDR-adjusted p value was <0.05.(DOCX)  Click here for additional data file
Genes (11): MATN3, SPINK6, BDKRB2, SCG2, KIAA1217, CXCL1, SLIT2, LCTL, SFRP1, MVP, GFPT2

Column: pgen.1008107.s007.docx-0-Genea
Caption: We further analyzed very preterm and moderate-to-late preterm SPTB infants separately against term-born controls (**S3**)  Suggestive association signals in GWAS of very preterm birth.(DOCX)  Click here for additional data file
Genes (7): STK35, TOPORS, COL8A2, SLC39A11, MEIS1, C10orf90, SLIT2

Column: pgen.1008107.s006.docx-0-Genea
Caption: 1.8 × 10−6. We also detected suggestive associations for GA as a quantitative trait (**S2 Table**)  Suggestive association signals in GWAS of gestational age.(DOCX)  Click here for additional data file
Genes (8): SDK1, DLC1, SENP5, SLIT2, SUGCT, ABCA9, C10orf90, ALK
